Paper: PMC4715557
Gene lists read by software from the paper's tables and supplementary files (Rummagene). Names were converted to human gene symbols, whatever the organism studied; row order is not kept.

Column: v1.xml-Table_4-Nearby_gene
Genes (6): ZNF888 NGFR WWOX DIPK1A GINS4 USP12
